Paper: PMC5206621
Source: Rummagene, which extracts columns of genes from supplementary tables. Genes are given as human symbols even where the study used another organism, and not in the table's order.

Column: srep39719-s4.xls-DataSet3-Unnamed_1
Caption: Supplementary Dataset 3
Genes (560): COG8, DDIT3, SLF1, RNF123, FBRS, TPCN1, RASL10B, TRABD2B, DCTN2, IQSEC2, RENBP, ATG16L1, TXLNA, EXOSC4, CTNS, NAA60, AIPL1, HAS3, SLC16A8, CSF3R, FGF6, RNF31, DCAF11, RNF43, ZEB2, CCDC136, MPC2, TMEM187, CTNNBL1, KCNH6, KCNH3, SLA, POFUT4, IL4R, TNFRSF25, CD74, OPLAH, MON1A, NIP7, NEDD8, MNMIP1, CHMP4A, CCDC66, REP15, WRAP73, RDH8, IER2, LTB4R, SPATC1, CDX1, IFI6, ARHGAP45, METTL21C, MAF1, RFLNB, NEIL1, MAB21L2, NDUFB8, SAG, FANCI, ZNF521, ACTN1, PRDM1, GPANK1, UBTD1, POLR2F, PICK1, FAM229A, MST1, LY6G5B, GRIK5, JAM3, FOSL1, AIF1, SLC6A11, EGLN3, TGM1, RNF40, ZDHHC6, WDR97, LYL1, RPRD1B, SEC24C, L1CAM, TCOF1, TIAM1, SV2C, CEMIP, GBA2, AKT3, MRPL4, COL5A3, MYO1A, LRIG1, ERCC1, HMGB4, LRCH1, ACSL5, HORMAD2, MRPS35, PEX10, ANKS3, UTP11, HASPIN, PLCH2, CFL1, ESPN, HIC1, IP6K1, IQCC, CASTOR1, HMCN2, DPH1, STK40, TSSK4, MTIF3, HSF1, SHPK, SLC6A1, ST3GAL5, BUB3, BAG6, DTX3, FFAR2, CD5, PPP1R13L, FOSB, THRAP3, SOX10, GTF3C1, NEUROD2, STAT6, PIMREG, GINS2, TSSK3, VASP, LSM10, OAS2, SYNPO2L, KDM4B, S1PR2, OPA3, ASS1, RUSC2, TPP2, TSHZ3, SIPA1L1, TMEM106C, ARSI, PHKG2, NAA10, TMEM243, RPH3A, SART1, SYPL2, PCDH1, BIRC6, FITM1, CKM, GAS2L2, NUDT16L1, TMBIM6, PRRC2A, FGR, PPP1R36, TNPO3, HMX2, UBN1, IFT38, BOP1, GAL3ST3, UBA7, SYN3, IQGAP2, LRP1, TBC1D10A, PSMA5, HMGA2, LHPP, FAM167B, LY6G5C, LNX2, PAX2, MESD, ZBTB25, SUPT4H1, COMMD4, POLR2E, PIP4K2C, FOXI1, LIF, MAN2C1, PRDM16, IL21R, EIF3I, SNTB2, PPAN, FLNC, PRPF40B, FAM186B, STX10, DNAJC11, HDAC1, EMC9, ARHGEF25, PPP1R1B, CANT1, ABTB2, MBD6, SCX, GSE1, AMIGO1, MCRS1, IGSF9B, C1QTNF1, PHF13, KCTD20, ANKRD2, IPO4, CCDC85B, ZMIZ1, MGMT, SLC10A4, GTF3A, P2RY11, HGH1, ARHGAP9, SPATS2, SBNO2, ZDHHC16, CD72, AP2B1, AKAP5, TP73, PAX7, ARID3A, ARHGEF3, PPFIBP1, MYOZ1, BHLHE22, PTPRS, CNN2, MAP1B, TASOR, THRB, ATOH8, ARHGEF16, MORN1, PGAP3, TMEM234, PCK2, MRPS27, ARHGEF39, PPM1N, GLYR1, AVPR2, KIF5A, OVCA2, TANC2, BTBD10, FOXP1, SLC25A26, MTHFD1, GPX4, FAM53B, PRXL2B, DNASE1, DEDD2, SLFN11, THAP3, KLC3, CDK12, PKNOX2, LRRC59, SDCCAG8, OSCP1, PNMT, SORT1, DHRS1, KRTDAP, CAMKK1, CAMTA1, PLEKHG5, RELT, SLFN14, AK5, ZNF423, DCAF10, EBF3, POU2F2, PREX1, CHST11, SNX32, MEGF6, BSN, OPN1SW, NEMP1, USP54, TRAIP, ERCC2, KIRREL1, MTSS1, TESK1, MRPS15, STARD3, EMC6, BMAL1, PRICKLE2, NOL9, CAMKV, PITPNM3, MCTP1, TIMP3, TERF2, CIDEB, KLHL21, SLC48A1, NPAS3, TMEM259, ATXN7L2, ENGASE, EME1, HOGA1, KCNAB2, CAMK2G, MUS81, MST1R, ZNF574, NAB2, ZAR1, MDP1, MMP28, ATP4A, GLI1, HMX3, DOCK2, FEZ1, NTN1, NDST2, CCDC107, NPHP4, DST, TAX1BP3, PPL, CCND2, SLX4, TTC34, BCL7C, CAMK2A, CA9, ANGPTL6, TSPOAP1, AMIGO3, HES5, P2RY6, DYSF, SF3B2, RGP1, MICALL1, LY6G6C, ESRRG, HES2, NR4A2, SMAD3, ARHGEF17, ATG5, PLXNA4, EFEMP2, SPAG9, DCAF6, ABCA7, GMPR2, FGFR2, GRK3, NKX1-2, P2RX5, TEAD4, DDX31, APEH, TMEM92, TNC, CHTF8, ADCY4, WDR18, CPEB3, MYO18B, IRF5, POU3F1, INHBE, ATP2A3, LRFN2, SLC8B1, SIT1, HCFC1, IRAK1, EPCAM, FGF23, RABAC1, MYCBPAP, PDLIM1, HSF5, ZFHX4, VDR, ZZZ3, KPNA6, CDHR4, FBN1, RTN2, ATP11C, XYLT2, ACADSB, ZNF500, MMS19, EXOSC1, ZNF629, MANSC4, PEX12, TPRG1L, SKI, P2RX1, TCAP, RBFOX1, POLR1G, TRAP1, SF3A1, ZBTB48, CTSW, KATNIP, INHBC, FRYL, GAPDHS, EIF1AD, ARHGAP4, TMEM147, ROGDI, GMPPB, TECTA, GPAA1, IRF2BPL, MRPL27, DMKN, TTI1, ZBTB1, EVA1B, ITGAE, MSI2, AHDC1, VPS37C, SEPTIN1, VTI1A, GNS, MPO, CCDC157, MSMP, DRAP1, BANF1, KCP, RSAD1, ATP2B1, REEP3, SBSN, MORN4, MEF2C, DNMT1, VSTM2L, CATSPER1, GTF3C4, APOM, INPP5D, MARK4, MMEL1, HDAC7, TLN2, GRIN3B, TM9SF1, RER1, DCDC2B, FIBP, PJA1, NFIX, CALU, ABHD16A, ZNF526, GRIK4, CREB3, SNUPN, TBCEL, IRF9, CHCHD1, ATP1A3, EBF1, SHARPIN, PDF, HSPA2, TRMT1, INKA1, CCDC28B, STX8, LCK, PDE2A, RNF215, SLC6A7, B4GALNT1, KDM5C, TPM2, PANK4, NLRC3, RTN4RL1, BACH2, NACC1, TINF2, FMNL3, NOP9, TLN1, RIPK3, UTP4, STARD10, BSDC1, BARHL1, TBC1D30, PSME2, PSME1, OAS1, HIF1AN, EIF3G, ARAP1, CD6, RBFOX3, CAPRIN1, CIMIP2B, TANGO6, HIPK2, ACSF2, ATP6V1F, RABGGTA, CSNK2B, MARCKSL1, TSGA10IP, PBX1, SIN3A, VPS4A, AGAP1, STK38, TLE3, DMTF1, TMED6, SORBS1, MPDZ, TAC3, CST6, POLG, BAIAP2L2, SMG6, PTPN9, ZSWIM8, SIPA1L3, CHAD, OSM, NAT10, PGAM1

Column: srep39719-s4.xls-DataSet3-Unnamed_2
Caption: Supplementary Dataset 3
Genes (173): ELAVL4, PIGC, YTHDC1, PAPPA2, SUPT3H, ABTB2, NRG1, HERC4, DSC1, TRMT1L, GABRA1, MANSC4, TASOR, CYRIB, CAPN6, STK38, DNM3, TMEM39A, CLTC, TCERG1, COL5A2, RNF2, MYSM1, HACD2, BBX, R3HDM2, KRT72, SMG9, NFYC, ANO3, NHEJ1, SMAD2, FNIP2, SHROOM4, EIF4ENIF1, KRT74, CCDC66, DENND4A, PRKG2, PTRH2, SFSWAP, DRG1, TENM2, HGF, TIGIT, SLC4A10, ZFHX4, IKZF2, AK5, ZZZ3, ANKRD46, SYK, UMODL1, MAP2, ATG7, KMT5B, OVCH1, CDC14B, ENPEP, KRT71, RAB24, HUWE1, SERPINB12, EPB41, MIA3, CDK13, FYN, FRMPD4, SIPA1L2, SF3B1, KIF18A, NIPA2, WTAP, SIRT1, GPR151, ELOVL6, DIP2C, TAX1BP1, CPEB4, RRN3, ARHGEF3, AWAT2, ITCH, MYCBP2, GPCPD1, F5, SLC7A8, RICTOR, STAG2, MUC16, SMC3, IRAG2, METTL15, FNDC3B, MBD5, SERPINB13, SPATA31D1, CYRIA, EHBP1, ASTN1, NPTN, MTDH, JAZF1, RGS1, MEF2C, TMEM200B, TUSC3, ATP2C1, CCR7, ERC1, KLHL8, SLF2, MICAL2, ITGA11, CHD2, MTOR, NAT10, KCTD20, KCNB2, NCAM1, SKAP2, GLS, IGF1, CAPRIN1, WNK1, AFF1, HABP4, CYFIP1, AIDA, PRKAG2, SMC2, MPDZ, SLC24A1, EDA, PICALM, N4BP1, TNRC6A, PPARGC1B, DCBLD2, BTBD10, EXOSC10, SELP, RGS17, FAF1, NUP93, PRKD1, KDR, C8A, NUP98, NLK, CDK8, SMIM3, NFATC3, MRPS35, LCMT2, NRP2, UBE2H, IRS4, NIPBL, CAND1, ATP11C, SLC36A1, ZMYND11, TGM5, BRD4, TGM7, NSD1, TRPS1, ARMC2, UBE3A, VPS53, ST3GAL6, ARHGAP31

Column: srep39719-s2.xls-DataSet1-Unnamed_4
Caption: Supplementary Dataset 1
Genes (382): CTNND2, EVPL, COG2, MRPL38, WBP2, CDC45, DNAH17, THYN1, DGCR8, IGSF8, STX2, RBM38, NKX2-2, BRINP2, SPAG17, SLC1A2, PIK3C2G, GNAQ, PLEKHA6, COL17A1, SLC22A16, ZDHHC8, GPR143, ALOX12B, FAM20C, SERINC2, SAMM50, CDK5RAP2, CCDC124, SLC26A6, DNM2, DUSP22, UVSSA, ARHGEF16, NAPA, TRAF1, ACTR2, GMPR, KIF26B, TTC32, TOMM70, HOOK2, PHACTR1, VCF1, NUDT14, ADGRA1, DHODH, SEC61B, ASPG, KCNIP3, KIRREL3, CARD9, HOMER1, NR4A1, THBS3, CTTN, CPLX1, ANKS1A, CELSR1, UNC13D, KCNJ9, NCAPG2, CELSR3, IL2RA, FAM81A, SYNE1, APLP2, CASKIN2, VCP, BSN, PGS1, AGRN, VWA8, TDRD5, KCNT1, TIAM1, ARID3A, NCDN, TDRD9, KIF21B, ANO1, TBC1D16, PAXIP1, CLDN15, TBC1D22A, PTPRR, PECAM1, UBAC2, FOXN3, RANBP3, CSPP1, DYNC1H1, TAF1B, OXNAD1, HDAC4, VAV2, ABHD14B, GRAMD4, UFD1, PCIF1, SIAH2, SLC8A2, KIF7, NKAIN2, CNOT6, SOX17, NECTIN1, COL16A1, UVRAG, SPATA1, CCNL2, TMEM163, CUL3, COL26A1, KCNQ5, RBL1, EXOC2, PAX5, SNED1, SLC24A3, RRP7A, VSIG10L, SBK3, TENM4, RNF220, FOXK1, CADM2, MCM2, TLX3, CREBBP, FARSA, STRN4, PRKAR1B, CDR2L, LYRM2, LRRC27, TXNRD2, SPEG, GRAMD2B, SHANK1, FAT1, EFCAB6, PEBP4, ACSL3, WDR1, TJP1, PDK1, MYPN, HS1BP3, PGPEP1, BIRC5, LIN7C, NTN3, DOP1B, TLR9, SYT12, ADCY9, SLC14A2, NUP85, ILDR1, RFTN1, PJA2, UNC93A, BRSK2, PPP1R12C, NCOR2, SIM2, SARDH, GJA4, CD302, SNRNP48, PPFIA1, MMP23B, BIN1, SYNJ1, GALNT18, RAP1GAP2, FGF12, CCDC33, DGCR2, FLT1, RGP1, MAP6, SEC16A, EEIG1, YIPF2, SPOCD1, ENTREP2, PHACTR3, ALOX15, PARD3B, KCNA5, CCDC154, NFIX, TNS3, NCAPD3, LAPTM4A, RBBP8NL, FIS1, TTC7B, ERC1, TMEM232, NES, GALC, SLC6A6, CD81, ADAMTS9, PHEX, OSBP2, DTNA, BCAS4, STX10, PRODH, NKPD1, TMEM43, ZC3H18, PTBP3, CORO1A, BAIAP2, RAB31, NRXN3, ITPK1, STARD13, TSPAN5, RAF1, SORBS3, TPCN2, RBMS3, HBM, ZNF74, KCNQ1, ANO6, GADD45GIP1, ATG2A, FLVCR1, CARM1, ZBTB3, ANO2, DLGAP5, MCF2L2, HS3ST3B1, ARID1B, NACC1, FREM3, ALMS1, CKB, BRF1, DRD3, KMT2C, EXD3, SAFB, HR, SIGLEC15, RNF11, PRKACB, GOLM1, BAG3, GALNTL6, PPP6R2, ABTB2, MSI2, TEPSIN, ADGRB2, ZNF423, RASSF5, NFKBID, PDE4C, GATB, AKT1, CRB1, BIN3, MRPS28, CCND1, ABCB9, MACF1, TELO2, GREM1, DPP6, CRACDL, ADCY6, BCL2, HID1, LHPP, MRTFA, CDK3, MARCO, C1QTNF12, ITPR3, EPG5, KDSR, SYT1, TBC1D4, TRMT61A, MMP9, MYL10, GRHPR, BICRA, RARRES2, GPR157, PDE7A, DENND6B, OSMR, LRRC28, XRCC3, TESC, FSHR, NRN1, ARHGEF10L, ZNF786, INPP5E, RIPOR1, HTT, MBP, BBS7, ZNF500, TMEM235, ADGRG6, DLGAP2, IGF1R, SLC12A7, NECAB2, ADSS1, CNTN5, FRY, MATN1, ADGRA2, MOB2, SNX29, FHDC1, APLP1, MPZL1, PAPPA, SLIT1, LSM4, CAPZA1, PLEKHG2, GAK, ZFYVE21, GALNT15, CHD3, GPSM1, GSE1, PKD1, ABAT, CGN, DST, LLGL2, URB1, THOC2, OPCML, DSCAML1, SHANK2, ADGRL4, COL15A1, GALNT7, PRPF8, TMEM65, HOOK3, MYO5B, MIB2, AGAP1, SPHK1, NDRG4, PPP1R13B, ZNHIT1, MAML3, CDAN1, ATOH1, LMTK1, MAPK14, B3GALNT2, CAPN3, KIF26A, QSOX1, FAM170B, ISM2, BCKDHB, ARVCF, BCR, APBA2, CCDC57, LAMB2

Column: srep39719-s3.xls-DataSet2-Unnamed_4
Caption: Supplementary Dataset 2
Genes (141): TMEM220, TPCN2, BRSK2, CHFR, PDE7B, DST, CLIC1, CHAF1B, SPTB, PODXL2, DUSP8, RHBG, NXN, CPLX1, AP1M1, ADGRA2, ADGRB2, KIF1A, ENG, DPF3, FAM181A, RHBDD3, ZFP36L2, ZFHX2, EPHA2, RSPH14, BCL11B, EPS8L2, FCMR, CERS1, COG2, MAML3, LRRC8A, TCEA3, WNK1, PTPRD, RXRA, BCR, SP110, GSE1, SLC22A23, LMTK3, SCHIP1, NXPH4, KDM4B, BACH2, VSX2, LRP1, SNED1, SMG6, PPP2R2B, NFIC, OPLAH, SHH, SLC6A18, CABIN1, ZNF213, SPRED2, PHF21B, SIM1, PSMC3, UBTD1, ADGRB1, SFPQ, RUNX1, NKPD1, PKD2L1, KIAA0930, SOX13, IL21R, RSF1, ESR1, NUAK2, CCND2, PTPRS, ARHGAP23, MYO16, SYT17, BRD3, PTBP3, DZANK1, CFAP46, SARDH, PIGQ, KIRREL1, RNH1, ABHD17C, ARSG, INKA2, EPAS1, MTA1, RBM19, CRYGN, EHD1, MXI1, CD81, SNX29, GAPDHS, CLYBL, SMARCC1, SMTN, KCNT1, HSPB1, TEPSIN, TEX35, FAAH, EXD3, CHKB, DBN1, NKX6-3, MEGF9, PDE2A, GRIN2C, PRKAG2, PDIA4, NELFB, NECTIN1, IGF2, SESN1, PGPEP1, FCGRT, DYRK2, MEIS1, ANKRD13D, GUSB, ADCY6, PPP4R2, CLEC16A, JADE1, DTX1, BRAF, GRM4, OTULIN, SCAI, LMF1, LFNG, CEP85L, GRAMD1B, MYOM2, VAV2, MYO18A

Column: srep39719-s5.xls-DataSet4-Unnamed_2
Caption: Supplementary Dataset 4
Genes (1589): ANO3, MORC3, CEP57, ROR1, SON, KRT72, OVGP1, SLC23A2, NLK, TBCE, ITGB8, TENT4B, RNASE9, MICAL2, RABL3, TBX15, OCIAD1, PTCHD1, LNX2, SPARC, SYNE2, LMNB1, PPFIBP2, CHD2, CAP2, HGF, MFAP1, TOPAZ1, CDK13, MDH1B, TTC1, NFYC, GART, EEA1, PHEX, MYOZ3, SKAP1, RTN4, BEAN1, WBP4, ABCA1, ZNF79, BORA, LYSMD3, ENTHD1, RAB23, SCAMP2, ARR3, MPHOSPH8, RNF111, SMPDL3A, SNAPC5, PTPRD, KIF27, RLF, PINX1, STAT2, ATG16L2, MDGA2, SNIP1, JAK2, ARHGEF3, REP15, IQGAP3, MIB1, SLC25A16, SLC1A2, FAM13A, POLR3G, TP63, ZBTB43, DDX46, SETD5, ATXN7L1, PAX5, ZNF148, ETFRF1, PDE4D, HNF4A, SERPINB13, TFAP2E, ALG6, ZRANB3, CEP135, MMS19, ARHGEF5, SYCP2, TRMT1L, TUBGCP5, FAM177B, TRAF3IP2, WDR76, PGM3, DPY19L3, TMEM174, G3BP2, BLZF1, SERPINB12, TRIM3, LCORL, THUMPD3, TBCEL, PID1, IL23A, PPIG, GRIA2, CD2AP, NAA25, CLTC, AWAT2, ARHGDIB, MED23, SGTB, DHX8, GJB7, PDCD4, DUSP14, IRAG2, TMEM52B, RNASE11, PRSS54, SLF2, NUP98, KEL, MRPL47, WDR13, CLPX, SEMA4F, ZDHHC20, MAPDA, C8A, FBXW4, SPAG17, MANSC4, CCDC181, SNX2, COL1A2, SBF2, STK17B, SLC39A10, PTGES3, HSPH1, TMPRSS9, PCMTD1, LHFPL2, CMTM4, KMT2A, BACE1, MCMBP, FGF2, ADAMTS17, IRS4, CTPS2, GNL2, PDZD2, TIGIT, SAMD8, SERPINF1, MSH4, DCTN5, FNDC3A, KLF3, RRM1, PPP3CB, SEMA4D, CNN3, SMC3, RAD54L2, KLF8, ATP5PB, BICRAL, USP29, IL7R, DCUN1D1, CDC23, CDYL2, RLIM, NUP155, ZNF215, TXNDC2, KIF3A, PRKAG2, PCGF6, GPR156, WAPL, CSRP2, PPM1A, CLCN3, FBXL20, TP53INP1, S100A9, HGD, LMBR1, PTPN12, BLMH, PPARGC1B, RAPGEF1, DRG1, GJC1, SNTB2, LRRC39, TRIM9, TJP2, INPP5F, NHEJ1, ARHGAP31, ABCD2, FOXP2, DUSP29, BATF2, CDC42BPA, NUMB, STIM2, RAB3C, SLF1, SPAM1, ZBTB8A, CREB1, SERPINB11, NFX1, CD207, GABRB3, MPHOSPH9, KCTD20, SLITRK4, DEPDC1, TOX2, NUP107, ATP2B1, TAF7L, PAG1, PCP4, CTRC, BOC, COL5A2, KREMEN1, FANCI, LRRC8D, MCTP1, CFAP251, SYN2, MUSK, SHROOM4, GPHB5, SLC17A1, NPAS4, ACADSB, PGAP1, ATP6V1D, GPR151, FAM107B, MASP1, SMIM18, MASTL, HEXA, ZBTB8B, SLCO2A1, MXI1, ERO1B, ACTL6A, FSHR, NCOA5, DENND2A, ITGB3BP, ETV1, VAPA, SCAMP1, ATAD5, ENPEP, SPG11, PPP2R3A, PRRC1, SAMD4A, FSTL4, CRISPLD1, SDSL, NMRAL1, ATE1, MYO5B, CASR, FMR1, YWHAE, NFIB, AQP4, BRAF, TDG, PIK3C3, SLC44A1, WDR35, FEZ1, PLEK, YES1, SGK2, XPO7, CACNB2, GLS, NT5DC1, CNIH4, INVS, SLC6A15, METTL4, TAX1BP1, PHC3, CDC5L, GPR87, RGS7BP, LRRTM3, EXOSC10, KRAS, SLC16A2, SNX25, PDE1C, FRMPD1, HSD17B12, SEPTIN11, ARHGAP25, DHRS7, NME9, HIVEP2, TGM5, CASD1, TENM2, RPAP3, LONRF1, ADAMTS9, LEMD3, CDK5RAP1, ZFAND4, LRCH1, PDZRN4, CD164, TUFT1, POLR2M, CPA6, IMPG2, TP53I3, RBM22, RTP3, GRM7, ALS2, DCK, SRGAP1, ELK3, AZIN1, KLHL15, MBTD1, HYAL4, MYCT1, GFRA1, MTERF2, SPATA17, ATAD2, TEP1, DENND2D, PTPN14, TTC24, TM9SF3, CPEB2, DYNC1LI2, EIF3E, NTRK2, STK38, PLCXD2, RNF144B, FCAMR, CEP152, PKD1L2, ZWILCH, ACOT11, UBE2H, CLASP2, BTBD3, POU6F2, SERP1, SPATS2L, SMURF2, NDUFS1, RBBP4, WDR26, TMEM35A, TSHZ3, TCEANC, RMND5A, KALRN, TIMP4, EIF2S2, KAT7, PCGF5, IKZF1, SLC5A1, CYTIP, HDC, SEMA3C, CREBRF, PTGER3, RAB31, ATP8A1, RANBP2, WASF1, EPB41, DDX50, SMC2, GABRA1, GM2A, WWC3, GPSM2, NEBL, ROCK1, CCPG1, SGCG, CSDE1, SMIM13, AFG1L, TGFBR3, ZBTB11, KIF2A, SMARCA5, TIAM1, SIL1, ADAM23, RNF10, FBXO47, MIER3, ANXA1, RGS17, ROS1, MPPED2, SLC5A11, GNAI3, LPP, KCNB2, INTS12, CAPN6, CFAP263, PAPPA2, CCDC136, TFF2, RALGAPA1, SNTA1, MAP6, COPB2, MTMR2, PSMB2, PDCD6IP, FGB, ZDHHC17, ETV4, MYCBP2, IL15RA, TMEM243, SMARCA2, XRN2, ZMYND11, HTR2B, XPO1, PTRH2, UBE3A, CACNA2D1, IL2RA, SGPL1, CBLB, KLHL32, BNIP2, TXLNG, NUS1, CXADR, TBX22, TGM7, DENND6A, SATB2, LAP3, NRAP, NPEPPS, BDKRB1, MRPL32, LRRC2, EVI5, PFDN5, CUL2, PDZD9, DENND5B, STT3B, ASTN2, CBX5, CRK, ZFHX4, LCMT2, CSNK1G1, RIOK1, IL2, DLAT, MBIP, PPP1R3A, MAP1B, COL19A1, SSX2IP, KSR2, CDC42SE1, RAB11FIP1, SLC39A12, CDC6, CXCR2, WDFY4, ST7, LIMCH1, NLRP14, RPL4, CCR7, GRAMD1C, PDE6D, TPST1, TSC22D1, FAM222B, SRP68, PXYLP1, ANKRD17, HACD1, CENPP, SPOPL, SLC30A7, ST6GAL2, RSU1, CELA2A, RTP2, RPL12, TASOR2, PNISR, TRMT2B, KCNJ13, OBI1, ZNF608, ICE2, NMNAT2, BUB1, SNTN, GPR160, STK38L, RAB9A, ELAVL4, HEPH, TTLL5, B3GALNT2, SCGN, DRD3, TNS3, SEC31A, DLGAP5, FGF7, KIF20A, N4BP1, NRP2, LRP1B, MARCO, VGLL1, NT5C2, FAH, CLDN18, RNF19A, UBQLN1, LARS1, TUT4, PSMC3IP, RGS3, HAS3, MUC16, UTP6, MRPS9, BROX, PSMF1, AHCYL1, SOCS2, FGGY, CLEC1B, PANK2, SNAP25, DIMT1, RHOQ, USP14, SACS, PNPLA1, VAPB, ITGBL1, NQO1, CNGA2, CNOT6, TCF4, TAC1, REPS2, PIK3C2A, ST3GAL5, RPTOR, MCTP2, EFNB1, HBEGF, DNA2, EREG, BNIP1, MLH3, SYNRG, TIMELESS, METTL14, PTPN2, SASS6, PALM2AKAP2, ADGRF5, ARHGAP28, RSPH1, MRPS11, TNN, CCDC83, A1CF, SLITRK3, SMAD2, TRIM23, PABIR2, PSMD1, KMT5B, PTPRC, BCAS2, SECISBP2, SERPINI2, FBXW11, AP1G1, SYNC, CCND3, METTL15, ABCA10, TMEM192, DIP2C, PI15, CDC50B, IPO7, SLAMF1, ZEB2, SERINC4, CYFIP1, STARD4, SLC1A3, GFRAL, PHKB, GPR82, CSPG5, ACAT1, DGKH, CD3G, BICD1, PDE3B, BTRC, MBD5, AP3B1, DLGAP1, EIF4ENIF1, CEP192, GLT1D1, ERMP1, BRAP, UPF2, GARNL3, POFUT1, ADORA3, CDKL3, TUT7, UBE2V2, SMU1, TSPYL4, CEP41, FABP3, NPTN, ANKRD42, PTCD3, LONRF3, NFAT5, SF3B1, NCOA7, BDKRB2, GPR176, TRPC4, P2RY4, TOX3, COL24A1, DIS3L, KIAA1958, PTBP2, NEDD9, GJA5, USP48, LRRN4, ZNF704, GLCE, RAB24, SNAP91, ADCYAP1R1, MAP3K2, ATAD2B, BLTP2, TANK, ZNF654, CPA1, NRAS, CORO2B, RBM5, ATP11C, RETREG3, ATG7, AP3S2, ABCA4, FGD6, LAMP3, CDC14B, KRT74, DDX1, NET1, CHST9, ZNRF2, RBKS, JADE3, MCCC1, MMS22L, KCNH5, ACSS2, SELP, AICDA, NIPBL, ATP23, SLK, EFTUD2, TKTL1, RMND5B, ANGPT2, GLDC, ZSCAN29, CAND1, AP4B1, STRN3, ZNF438, GRPR, DYNLL1, MIA2, CSGALNACT2, PRPF6, AFTPH, NIPA2, MAPK14, USP37, PIGR, COPS2, NHP2, RHOBTB1, HTR4, HIPK3, CAMK2D, BLVRA, FKBP5, SLC22A5, SCN11A, TRIM2, NOX3, CADM1, FIGN, MAPK1IP1L, MAP7D2, GABARAPL1, EHBP1, HAO2, EXOC1, FSTL1, ADCY2, ZNF326, MEI1, PALB2, MBNL1, GAPVD1, AK5, MAP2, CAPNS2, TIPIN, RALGPS1, MRPL45, PARK7, KPNB1, SASH1, TM6SF1, WBP1L, PPEF1, ANKMY2, ZCCHC8, ANKRD44, N4BP2L2, APTX, DCLRE1B, TMEM202, LDLRAD4, NDFIP2, MAPRE3, SNX5, DAO, ARMC2, HTR1E, CLPB, CREB5, ZNF512, FAF1, GATA6, ATOSA, TFF1, PIWIL1, MYSM1, TARS2, MPDZ, SPATA1, TMEM39A, CRTAM, ELOVL6, NGDN, RAPGEF6, MRPL46, DNAH7, OPN1SW, CNTN1, PPP2R2A, BBX, RHBDD1, NFKBIZ, RTN4IP1, CDK8, SRP54, GALNTL6, SLC47A1, RAB2B, ZDHHC16, HADH, ABCA6, TRDN, ARHGEF9, CCL5, RUNX1, NAPB, RRAS2, SLC30A5, DONSON, EML4, CHD1, RASAL2, CLRN1, ZFAND3, HS3ST3A1, SERTM1, MCM6, PARVA, ITGA11, FUNDC1, ITGB6, SLMAP, PCDH10, ESPL1, TMEM74B, CPAP, BMPR1B, GPR137B, COQ5, ALDH1A2, BMP15, XIRP2, JAZF1, OXCT1, G2E3, PTPN22, PIGA, ARRDC4, SKAP2, RGL1, IL1RAPL1, CAMTA1, CCR9, RTP1, MTFR1, FAM120B, SNTG1, IMMT, NHS, PLEKHO2, TANGO6, EPHX2, CLEC9A, ONECUT2, ITCH, STAB2, ZNF507, PNPT1, SLC35A5, SMYD4, CCNYL1, SLC44A5, SNRPF, FKBP1B, ARID1B, ZSWIM6, MLLT11, GAS2, CCDC38, NOL8, PPHLN1, IL36G, CD101, ARHGAP20, SCAI, FNDC1, LRRC41, RALY, PRKG2, TNRC6A, HERC4, NCAPG, ZZZ3, UBE4A, NHLRC2, AP1S2, HDAC1, GJA8, SLC10A1, DNM3, SLC8A1, KDR, COLGALT2, NUP58, MED13, ADD3, PLCB4, SUPT16H, EPGN, ETS1, HSPA14, CNOT1, ADCY1, TMEM164, YTHDC1, NAA16, CIMIP4, CDKAL1, ANKRD46, TSPAN12, SIRT1, FNDC3B, FRMPD4, ZCCHC7, DKK4, ADSS2, PURG, PPP4R4, TMPRSS11D, DAPP1, EZH1, SPRED2, CFAP210, PAK3, KCNIP4, RXFP2, PLA2G4D, ATRN, NR1H4, IKZF2, CNOT11, RAD54L, CSNK1A1, EOGT, CABS1, MRPL33, NKTR, ALDH7A1, MRPS35, CFAP36, PBRM1, THOC1, PGAP4, MID2, NPR3, METTL21A, ATF3, PDE4DIP, ASB11, DNAJC5B, GRIA3, RPGRIP1, TMEM200B, REEP3, LMO4, HABP4, RPP30, CAVIN2, ZIM3, RBM6, CHD8, PRKRA, KIAA1217, INSYN2A, UMODL1, GPM6A, ATP2A2, FAM184B, RSBN1, PSMB4, ATF7IP, BTBD10, BZW2, RNF2, SLC2A2, MDN1, MAP1LC3A, CHMP2B, SLC5A3, SERPINA10, ABHD6, RPS6KA3, SLC36A3, DSC1, PPID, CFAP97, GASK1B, FATE1, ATP2C1, ESRRG, UBE3B, EFCAB6, DCBLD2, MTFR2, PKP4, PLB1, ELP2, NOBOX, MYLK, EBF1, SNX11, SMYD2, PRDM6, CALD1, GPR61, WIPF2, MAP2K1, PPWD1, CAPSL, TMEM184B, KLHL3, EIF3J, SERPINE1, PKD2, POGZ, PTER, FUBP1, MTOR, PRKCB, FBXO33, SMIM3, SMPX, SFXN4, TEFM, ACMSD, VSIG4, DRP2, PIP4K2C, PBX3, RBMS2, IGF1, FLRT3, HRH1, CAMKMT, RAPGEF5, NDP, LMO7, HAO1, DNALI1, ABCA9, WNK1, UBA6, DMTF1, GALNT14, NAT10, SPAG9, PIGC, GABBR1, RFX6, KDM3A, MYZAP, CHRDL1, NFATC3, RHOJ, NCAM2, TRIM36, GTF2A1, CADPS, NAALAD2, HYPK, ST13, KLF7, BNC2, MIPOL1, ROBO2, PKN2, SLC25A4, USF3, IL4, CMPK2, DENND2C, RBM39, USP25, TEKT3, NRG1, CHP2, CCDC90B, MND1, TST, ANXA7, MCF2L2, B3GALT1, MAP3K9, SGCA, PCNX4, IDE, ZC2HC1A, DNAAF10, WTAP, FNIP2, STOX1, TAFA4, CLTA, DPH2, SUPT3H, WDR77, CRTC3, KIF5A, ALDH1A1, SCIMP, ZNF106, MYOM1, MRPL57, XRRA1, HPX, BBIP1, CERS2, SFSWAP, FBXO3, PIH1D2, LRSAM1, DLC1, TNFSF4, N4BP2, HACD2, BCLAF1, DMBT1, TMEM165, RASGEF1B, NCAPD2, CDK12, TBXAS1, LPIN1, CFAP70, CEP95, MAP3K7, PAN2, AMPD1, PDCD7, COL6A3, BCAT1, ZMYM5, FGFR2, GTF2E1, MPI, HABP2, CLCN6, ATL2, PWWP2A, KDM5A, SKIL, MAP2K4, SINHCAF, ANKHD1, CEPT1, RNF24, DAPK2, USP46, RMND1, RBL1, MRPS22, SLC44A3, RERG, CDK17, ADGRG6, NECAP1, ALDH18A1, SH3GL2, VCL, IL1RAP, ABRAXAS2, SERF2, VTA1, VPS53, RIF1, PROCA1, VPS36, RPGR, PTEN, FRMPD2, ST18, VLDLR, ZNF185, MFAP5, ZCCHC17, MTHFD2L, MLX, CCDC66, ARMCX3, AMMECR1, GPR155, ANP32A, P4HA3, TSPAN2, DNAJA1, GPR22, NCAM1, FYN, FRMD7, MED28, ERC1, CCNT2, SPTBN1, MCM10, MTMR7, OVCH1, SYT9, OMD, DENND10, PTH, AVEN, KCTD4, MRS2, AFF1, RIC8B, ZNF112, RBBP7, PARP6, GPLD1, SUSD4, SCYL3, PPIL1, SETDB1, SYT14, SEMA3E, MAP1A, RBMS3, ETFDH, SMARCC1, PUM2, EIF2AK4, SAXO6, NIN, KAT6B, STAMBP, OGN, FTO, PIK3CA, SLC7A8, ARIH2, MLLT3, ROBO1, PRICKLE2, NUP160, CYRIA, SSR2, SULF1, ZBTB37, POU1F1, CLK4, TNPO3, PRKD1, TWF1, FRMD4A, LSM14A, CLOCK, PON1, ZMYM1, NDC80, KLHL6, R3HDM2, RNF149, CCNT1, IL18, CHST8, MYO7B, HERC5, PSEN1, ACTG2, LRTM1, ACSL6, NRROS, COCH, ST3GAL6, CDKL4, FCRL6, ZNF84, SENP1, CNIH1, NRIP1, FERMT1, ASTN1, FGF23, HIF1A, CHAT, RNF38, ABTB2, ZRSR2, MKNK1, NEU3, XPA, S100A12, TNFAIP8, SPATA24, PTAR1, IL13RA1, CHSY1, RERE, NID2, ZFYVE26, TJP1, SMNDC1, RUBCN, SLC6A14, FERD3L, PROX1, DPYSL5, CEP68, PTPN13, DNAAF11, PDE6A, APOO, ARID1A, GNE, ZNF318, RAB1A, FABP7, KRT71, DENND4A, F5, POSTN, AIDA, INA, SLC24A1, PIGY, IL4R, INSYN2B, DNAJC18, RNF169, SPATA31D1, GABPB1, MORC2, NPTX1, MEF2C, AGBL4, WDR37, MEF2A, FREM3, TASOR, DLG3, UGT2A1, PREPL, SERPINB2, MARCKSL1, PDPN, ELP4, NUP93, TMBIM4, PAIP1, CNST, LYPD6B, SLC4A10, CAPN13, POLB, COL17A1, CCAR1, CCDC170, TRIM69, NDUFS4, CDK6, MPP7, DCP2, ANXA13, CAMK4, SUPT6H, SSUH2, GDI2, GDAP1, THSD7A, CPEB4, RRN3, STAP1, ANKRD29, ABAT, DNAAF4, MIA3, STK17A, UNC5D, ATG4C, HS3ST4, DMXL1, SLC26A3, CMTM3, ZMYM2, CEP128, CCDC13, WDR72, DPT, TUSC3, MTDH, SETD6, INO80D, RNASE12, SLC25A36, PALS1, CEP250, LIN7C, INSM2, MBNL3, LPAR1, RALBP1, TMOD2, BRD4, FAM117A, MROH8, ZMAT4, NCF2, DARS1, R3HDM1, UBASH3B, GOLIM4, MYO3B, PIGF, BAZ2A, PHF3, STAG2, LAMC2, TCERG1, SIAH2, CTLA4, TTC5, TMEM33, RICTOR, SMAD4, CASS4, AWAT1, GARIN1B, TRMT13, PHACTR2, MYO1E, CYRIB, TMIGD1, TIMM8B, TRPS1, CAMKK2, RPP14, NPC2, RABGGTB, IQGAP2, TRAPPC2, ADIPOQ, NPNT, PLAC8L1, SYK, DYNC1LI1, SLA, ASPN, COL4A1, SBNO1, TMPRSS11A, GABPB2, PPFIBP1, MRE11, ARL2, SERPINC1, CDKN3, GDAP1L1, EIF2D, DOP1A, STX16, ENAH, SYNPR, LAMC1, ZNF235, NCOA1, MARF1, BIVM, RCAN2, RGS1, EDA, ANO6, ADAD1, SLC36A1, GCSAM, MMP16, UBIAD1, CGNL1, RIC1, CABYR, ISCA2, ARHGEF37, KIAA0319L, STARD3NL, MRPL11, OSBPL3, FBXO38, SCN2A, SNX4, CRY1, RGS5, GTF2F2, RTN1, AASDH, TEX36, LAMTOR3, MIMS1, MOSPD2, KLHL8, TAF1, SMG9, ELOVL7, WDR3, DNAJA3, ZNF644, FBXL5, ERP29, PDZK1, PIGU, HUWE1, WNT2, NDUFB5, GLYR1, CALU, MTHFD1, CHKA, GPCPD1, XPO4, OTUD7A, GPRASP3, GALNT3, CLMN, SH3RF2, SLC26A8, KIF18A, AP1S1, LPIN2, DIS3, VPS13C, MON2, CCR3, NSD1, ITPRID1, SPTBN4, MDM4, BMP5, RNF214, RAB30, PIGB, RBM25, ZRANB2, PMFBP1, MMP12, NCBP1, PAXBP1, ZFAND6, TRAPPC13, METAP1D, PRICKLE1, SIPA1L2, FCHSD2, BEST3, PICALM, IPO13, NAP1L5, BUD13, MGAT4C, COL4A4, SVOP, ECM1, IL1RAPL2, CACNG3, ZNF366, CAPRIN1, ZNF831, LARP4, ARHGAP17, SST, CGAS
